Paper: PMC8614059
Gene lists read by software from the paper's tables and supplementary files (Rummagene). Names were converted to human gene symbols, whatever the organism studied; row order is not kept.

Column: 12935_2021_2338_MOESM2_ESM.docx-0-Gene_Name
Caption: normal samples. All patients’ information was displayed in the Additional file 1: Table S1. **2**  Additional file 2. Table S2
Genes (221): CFLAR, TUSC1, TP63, NLRC4, MAP1LC3C, NPC1, RAB24, RAB33B, ATG2B, ATG14, TP53INP2, WDR45, KLHL24, FOS, CASP8, DIRAS3, IKBKE, DAPK2, GRID2, RUBCN, ULK2, PEA15, IL24, FOXO1, MAPK1, BNIP3, NRG1, RGS19, TP73, ERO1A, ATG5, RAF1, SIRT1, MYC, IKBKB, ITGA3, EGFR, ATF4, RELA, ITGB4, MAPK9, MAP2K7, RAC1, PRKN, ATG3, CAPN2, BAG1, BIRC6, ATG4C, RACK1, WIPI2, EDEM1, WIPI1, PEX3, RAB5A, CASP4, CX3CL1, SQSTM1, CALCOCO2, UVRAG, RB1, PPP1R15A, ATG16L1, IRGM, TP53, GABARAPL2, PRKAB1, RAB1A, ARSB, NAMPT, APOL1, RPS6KB1, ATG10, CTSB, PTK6, MTOR, CHMP4B, RPTOR, VAMP3, ZFYVE1, ATG16L2, SH3GLB1, GRID1, BAK1, VEGFA, EIF4G1, GABARAPL1, CDKN1A, ATG4B, LAMP2, AMBRA1, NFKB1, PRKAR1A, EIF2S1, EIF4EBP1, SIRT2, GAPDH, FAS, GABARAP, RHEB, CXCR4, NRG3, ATG101, GNAI3, CASP3, ERN1, HSPA8, CDKN1B, PELP1, MLST8, FOXO3, NKX2-3, CD46, DDIT3, ST13, PEX14, PARP1, NAF1, DLC1, ATG4A, CCL2, NFE2L2, ULK3, MTMR14, CAPNS1, NRG2, CAPN10, ATG9A, TNFSF10, SESN2, CCR2, ATG12, CANX, STK11, FKBP1B, BNIP1, LAMP1, ATG2A, RB1CC1, CTSD, SPNS1, PIK3C3, FADD, MBTPS2, CHMP2B, HGS, HDAC6, BID, ATG9B, USP10, VMP1, ARNT, GAA, ITPR1, SUPT20H, TM9SF1, PIK3R4, P4HB, ATG7, NCKAP1, EIF2AK2, CAPN1, TBK1, HDAC1, ERBB2, CTSL, SERPINA1, BIRC5, HSPA5, HSPB8, EIF2AK3, SPHK1, EEF2, PTEN, HIF1A, MAPK8IP1, ATG4D, MAPK8, DNAJB1, MAPK3, PINK1, CLN3, RAB7A, EEF2K, WDR45B, ULK1, BCL2L1, VAMP7, PRKCD, CDKN2A, MAP1LC3A, CAMKK2, BNIP3L, ATIC, CASP1, SAR1A, HSP90AB1, TSC2, GOPC, TMEM74, ATF6, DRAM1, PRKCQ, MAP1LC3B, ITGB1, NBR1, DNAJB9, BECN1, FKBP1A, BAX, ITGA6, BCL2, RAB11A, ARSA, ATG13, TSC1, BAG3, DAPK1, KIF5B, WDFY3, IFNG
